Paper: PMC8450706
Gene lists read by software from the paper's tables and supplementary files (Rummagene). Names were converted to human gene symbols, whatever the organism studied; row order is not kept.

Column: 41392_2021_Article_736.nxml--Gene_s_or_genotype
Caption: this review, clinical and viral characteristics, pathogenesis, and the human genetic basis associated with COVID-**1**  Summary of human genes associated with COVID-19ProtectiveIFIH1SLC6A20LZTFL1FYCO1CXCR6XCR1CCR9HLAABODPP7IFITM3GOLGA3HMGB1FURINACEAPOETMPRSS2TLR7ACE2AR
Genes (19): FURIN, IFIH1, CCR9, ACE2, HMGB1, GOLGA3, LZTFL1, XCR1, CXCR6, FYCO1, IFITM3, TLR7, DPP7, APOE, ACE, SLC6A20, AR, TMPRSS2, ABO
